Paper: PMC10987549 (part 9 of 13)
Gene lists read by software from the paper's tables and supplementary files (Rummagene). Names were converted to human gene symbols, whatever the organism studied; row order is not kept.

Column: 41467_2024_46540_MOESM7_ESM.xlsx-FB6-gene_1
Genes (149): FAAP20 XBP1 NENF ACADVL FOSB CST3 PIK3R1 CD248 JUN APP COCH GNPTG NFKBIZ OGFOD3 GSN IFITM2 ITM2B CXCL12 PTOV1 CD9 NT5C MFGE8 ZYX PSIP1 CTSK CHCHD10 GRINA DEK CCN2 LGALS1 UBB TIMP3 AHNAK MRPL41 RAB4A SLC40A1 IFITM3 HEBP1 AKR7A2 PYURF DPP7 TMEM160 RRAGA JAK1 PFN1 EBPL ATP5F1D CERCAM NR4A1 S100A10 IGFBP7 SERPINE2 MAP1LC3A CTSF PTGDS MAP1LC3B FAM50A CILP PLXDC1 SNX3 GNB2 S100A13 IFNGR2 SCARB2 FN1 TUBB2A SKP1 KDELR2 ZFP36 GUK1 P4HB RCN1 IER2 UQCRFS1 CEBPD PDIA3 HYI CYC1 PLAC9 SOCS3 PCSK1N NIPSNAP2 NDUFAF8 FHL1 CLTB ANXA11 ATF3 TRAPPC5 COX5A JUNB CRTAP FTH1 LAPTM4A SQSTM1 ACAP2 S100A4 H2AZ2 DNAJC1 HMGN1 LAMP1 PGLS NFKBIA NDFIP1 NICOL1 BAG1 CCN1 GADD45GIP1 FBLN2 FBLN1 NBL1 MYDGF EIF5A SLC5A3 NME4 RAC1 GAS6 MMP23B YBX1 STUB1 CAPN2 CCDC85B SRPX KLF4 RCN2 PTMS EIF4A3 MYL6 HLA-B UBE2E3 EGR1 TWIST2 ANP32B IGFBP4 DUSP1 THY1 TMSB4X ZFP36L2 C1QBP MTCH1 CREG1 ISCU RSPO4 CFD DYNLL1 HTRA1 ASPN CXCL14 PRELID1 CRELD2

Column: 41467_2024_46540_MOESM7_ESM.xlsx-FB6-gene_2
Genes (64): P4HB MEIS2 CTSF DPP7 APOD EDNRA TNXB JUNB SOCS3 SERPINE2 NFKBIA ITM2B GUK1 RAC1 COCH POSTN ZFP36L2 TAGLN SLITRK6 MMP23B IGFBP7 NTM IER2 COL14A1 STMN2 RSPO4 GNB2 F13A1 HSP90AA1 FTH1 DUSP1 TNN FBLN1 EGR1 FOSB PLAC9 CADM2 ATP5F1D CFD APOE IFITM2 CXCL12 ARGLU1 COL6A2 FOS CYP1B1 SH3BP5 IGFBP4 LAMP1 PFN1 ASPN CERCAM KITLG CST3 ZFP36 COL6A1 PTMS FN1 FBLN2 GSTM1 CHCHD10 TWIST2 CXCL14 GSN

Column: 41467_2024_46540_MOESM7_ESM.xlsx-FB6-gene_3
Genes (18): COL1A2 CADM2 NNMT HLA-B PIM1 NFKBIA ITM2B LGALS1 CST3 CXCL2 JUNB FTH1 COL1A1 ATP5IF1 SLC5A3 TAGLN PFN1 CCL2

Column: 41467_2024_46540_MOESM7_ESM.xlsx-FBpro-gene_1
Genes (67): YBX1 MZT2B CD248 ANP32B COX5A AKR7A2 CXCL12 HEBP1 PITHD1 NENF ADIRF PRELID1 PGLS MCUB CST3 FTH1 NICOL1 CD59 GUK1 NFKBIA ZNF580 RCN2 GADD45GIP1 TYMS CCDC85B CRTAP CDT1 IGFBP4 KDELR2 PPM1G MTCH1 MYDGF MRPL41 ATP5F1D ITM2B METTL9 B2M PLAC9 PTMS NME4 NUDT8 DEK PFN1 MYL9 UBB MAFB CHCHD10 RAC1 CALM2 NDUFAF8 RANBP1 HMGN1 GNB2 BAG1 GPC3 PXMP2 RAB5IF CAV1 APP ZFP36L2 CFD PDIA3 CYC1 H2AZ2 EIF4A3 SLBP FAAP20

Column: 41467_2024_46540_MOESM7_ESM.xlsx-FBpro-gene_2
Genes (39): ANTKMT ITM2B H2AZ2 CTHRC1 IGFBP7 DNAJC1 CRTAP CST3 ZFP36L2 RAB5IF ZNF580 GNB2 IGFBP4 GRINA RAC1 IGFBP2 CCDC85B AKR7A2 NENF FAAP20 NDUFAF8 KDELR2 EFEMP2 MRPL41 PFN1 GSTM1 PTMS CDT1 NUDT8 FTH1 TWIST2 FBLN1 ATP5F1D CHCHD10 C12orf75 ABHD12 CLTB YBX1 PRELID1

Column: 41467_2024_46540_MOESM7_ESM.xlsx-FBpro-gene_3
Genes (19): UGT3A2 DPEP1 COL6A6 CAV1 MYL4 RBP4 ADIRF MAFB CFD COL18A1 APCDD1 B2M TNC RAC3 GPC3 CD59 COL11A1 PTCH2 COL6A5

Column: 41467_2024_46540_MOESM7_ESM.xlsx-SG-gene
Genes (670): HSPA1A DHCR24 ZG16B ATP5MC2 MYL9 SPCS1 SLC13A2 IRX2 FGFBP1 RALBP1 NMU CIRBP S100A8 DSP CNN2 KLF5 MTDH ANXA8L1 CLCA2 NDUFS7 FOSL1 IER3 ATP5F1E EPHB6 SPCS2 TNFRSF19 FKBP2 NDUFB4 NDUFB7 GPR12 GALNT7 UQCRQ MYC BSG RHPN2 MRPL32 SMDT1 HOPX PYCARD SH3BGRL2 CD9 MT1X SAA1 PCBP2 COX7C HES1 RBM39 PPP1R13L COX8A PEBP1 CTSB ACTA2 CALR RWDD4 ABHD2 COX7A2 DDOST TECR KLF6 UBXN4 WSB1 IER2 BAZ1A S100A1 ALDOA GRHPR SCGB2A2 BTF3 CXCL14 TNFAIP3 RER1 ELF5 CHD9 LSP1 KLF10 H3-3A CMPK1 TPI1 RAN KMT2A PDCD4 PMAIP1 SDC1 TMED4 CA12 PPP1R10 ATP6V1B1 PYGB SMS CNN3 TAGLN2 AIF1L HSPA5 VKORC1 TM9SF2 LY6G6C SLPI TPPP3 TESC OSTC GOLGB1 CD63 DYNLL1 CHCHD2 DEPTOR LGALS7 PRRC2C PRPF40A NDUFS5 SPRR1B SERPINB3 AUP1 EIF3L SLC2A1 DEFB1 KRT14 PRSS3 DST SERF2 KIAA1191 PLA2R1 CANT1 PERP KRT5 BRD2 TUBA1C GNG7 ELOVL1 MT2A ISCU ACSL3 CSRP1 IVL PA2G4 CD81 PPP1R11 EIF3A H2AZ1 ITM2B ACTB UTRN UQCRB TMBIM6 CCT5 SON LIMA1 PMEPA1 TPM2 AKAP19 FBXW7 AKR1C2 CXADR CKAP4 MUCL1 ATF3 DMKN GAPDH NECTIN4 COX6B1 TMEM79 CD151 DSC1 KRT18 ANP32B EZR GLO1 GJB2 TAGLN UBA6 NCOA7 AHNAK2 TNFSF10 ARGLU1 ITGA6 MPZL2 TMOD3 NFIB ERGIC2 IFI16 DSC2 YWHAZ ROPN1B ERLEC1 LAPTM4A RPN1 SPCS3 VCP SRSF7 NFIA EIF4B PRDX5 PDZK1IP1 HIBADH ATP5F1B COX7A1 ATP1B3 ETFB ELOB CLU MPZL1 LMNA ATP5ME GNAI3 F11R CCNI TNFRSF1A ANXA2 GRN PPP1R15A SYNGR2 ATP5MC3 CD164 TMEM154 LTBR EEF1G TRIM29 NIPSNAP2 GUK1 ALDH3A2 DUSP1 EMP2 KRT17 RAB10 SET KRT19 APP CD99 ASH1L FKBP8 HPRT1 TUBB2A FBXO2 CLSTN1 CYB5R1 DSC3 SLC39A6 PHB1 SRPRA RSRP1 GGH HLA-DRA SDF4 DAAM1 KCNK7 GJB3 COXFA4 NDUFB2 MLEC PLS3 ATP6V0E1 CSNK1A1 NUPR1 FASN LMAN2 FAT1 PHLDA2 IFITM3 CNIH4 ARL4D CD74 PHLDA1 CDH1 JUP SEC31A NACA ST13 CSTA PSENEN DDR1 CDKN1A CLTC PDK3 HLA-A CLIC1 PTPRF SPINT2 CD46 MYCBP2 RPN2 PPIB STAC2 CTNNBIP1 MAFB SPTSSA SRPRB PRKAR1A CAMK2N1 HINT1 DDX5 AREG ATP5MJ PLPP2 PSAP ELAPOR1 RNASE4 ATP2A2 HLA-DRB1 HSPB1 SRP14 ATP5PD SAA2 IFI27 MIF EGR1 MARCKS ATP5MF DCD LAD1 NOP16 PDIA6 ARID1A RAB38 SRRM2 CSDE1 TRIM2 MACF1 SDC4 TP63 SURF4 CDC50A GABARAPL2 COX5B KDM5B BCL11B LYPD3 TINCR NCALD TOMM20 JUN PDE4B CRIP1 INTS6 TSPAN8 EIF4A1 ATP5PO NDUFA6 SERPINB2 ATP5F1D ST14 PPP1R1B CST3 CNIH1 CALU ATP1A1 ATP5F1A MRAS CASP14 LY6D IFITM2 KRTDAP ITGB1 SRSF2 SSR4 SCGB2B2 SLC12A2 ZNF706 EHF EIF3H PFDN5 KRTCAP2 ETHE1 DSG1 DDX17 C19orf33 SERPINB5 CCPG1 ANKHD1 APLP2 EEF2 SPINK5 TPD52L1 SF3B1 ACTR3B PLP2 DCXR REXO2 GJA1 HNRNPA1 UQCRH TMED10 MIS18BP1 CEBPG S100A2 ETV1 NPC2 KPNA1 TMBIM4 CENPP MSN EEF1A1 PDIA4 S100A13 CAPG HIF1A DNAJB1 GSTP1 CD55 ATP5F1C SLC25A3 ACTN4 NFKBIA ARHGDIB CCNL1 DYNC1H1 FN3K DDAH2 DDX21 LY6E GJB5 IFI30 KLK8 GOLGA4 TMCO1 TNFRSF12A SKP1 KRT1 DAPL1 BCLAF1 CALM2 MIDN TMA7 ZFP36L2 KRT10 LAMP2 NDUFC1 MGST2 ACTR3 RHOB SOCS3 CMTM6 CD82 NRARP MT1E COX7B KRT15 GABARAP SELENOS TMED9 KRT16 TOB1 IGFBP3 GPX4 PDLIM1 TSC22D1 TNRC6B KLF4 HSPH1 SYNE2 GATM SERPINB4 NR4A1 B2M CD47 GCHFR SEC11C RGS14 BTG1 S100A16 ATP2B1 OAZ1 UQCRFS1 IRF2BP2 FABP5 HLA-B ATP5PF RACK1 VTI1B PIP S100A7 PRKDC DAD1 IL1RN TUBA1A FLNA GADD45B IGSF8 SH3BGRL3 SLIRP ID3 WDFY2 EMC7 NKTR ADAM15 PKP3 AKAP9 HSP90B1 CCL2 ANXA8 MIB2 PTPRK ATP5MG UBL5 RCAN2 IL32 PPDPF AZGP1 SFN CKB ARPC1B CTSD FMO5 NDUFAF3 MAST4 NSG1 PTMA SRSF10 SERTAD1 CALD1 FLNB IQGAP1 TMEM59 RAB3D AQP3 UBA52 S100A14 LGALS7B TM4SF1 DSG2 TMED2 TMEM147 NFKBIZ JUND RTN4 HLA-C TPM4 TACSTD2 JUNB NDFIP2 BEX4 HLA-E SLC25A5 IL18 TMEM45A SREBF1 COX5A SLC25A4 ETS2 P4HB CLDN4 SPG7 ALDH9A1 CLEC2B S100A10 SFPQ EIF3K SERHL2 SLC25A6 COX4I1 LTF DSG3 CCDC47 PDE9A SCGB1D2 SOX15 RABAC1 NDRG2 FTH1 ENO1 COX6C ZC3H12A MT1G SLC3A2 ORMDL2 ABLIM1 TMEM87A XBP1 HDDC2 DBI CHCHD10 EFNA1 SNORC GMPR RBM25 TMEM179B THBD CYB5A CA6 AHNAK TYMP ERBB3 CD59 SELENOW SERP1 PYURF PRDX3 SLC38A2 ATP6V1G1 BCAM ID4 BTG2 SBSN TPT1 SSR1 CTSC PLEC IFITM1 FOS REEP5 PDIA3 NFE2L2 SLURP1 LDHA UQCR11 HIPK2 HM13 FOSB MTCH1 ADI1 EMP1 TAPBP APOE SPINT1 CNFN DYNC1I1 AKR1C1 ACTN1 KTN1 CALML5 DEGS1 HSPA1B RASD1 STARD10 EEF1D PTTG1 PNISR SYNCRIP PPIA BCAP31 HOOK2 NIBAN1 CCL27 GPNMB TMEM165 LRPAP1 CALML3 TOMM7 ANXA1 CCNB1IP1 RND3 NDUFA1 EIF1 ARL6IP4 ZFP36 FTL ATP6V0B NOP53 PDLIM4 MMP24OS GNA15 NDUFB10 CRABP2 CYSTM1 CKS2 PKP1 ZFP36L1 CLDN1 TMEM50A H1-0 SULT2B1 CEBPD FKBP4 RRBP1 PPP4R1 ATP5MK RALGDS COL17A1 DDIT4 VAMP8 LAMP1 GATA3

Column: 41467_2024_46540_MOESM7_ESM.xlsx-SG-gene_1
Genes (237): LAD1 BAG1 SNORC POSTN PHLDA1 TAGLN TMBIM1 MPST C1QBP DSC1 IDH2 TESC DNAJC1 POLDIP2 SPRR1B TMSB4X GUK1 PDK3 C15orf61 PCBP2 RAB4A NFKBIZ THRA PERP KRT14 NME4 PPIF YWHAH RNF11 GCSH TMEM45A RAN NT5C DMKN MMP24OS KRT7 NENF HOPX JUP SLC25A25 CCL27 SUDS3 FTL FKBP4 TRIM29 COX5B GAMT RBM17 FTH1 UQCRB PDCD4 FGFBP1 PMP22 COL17A1 CCDC85B PKP1 STAC2 GNPTG NFKBIA ACTA2 NCALD UQCRFS1 ANXA11 IVL GADD45GIP1 SBSN LY6D IFNGR2 DSC3 GNB2 KRT16 CYC1 MT1G UBC SURF1 KRT5 CALML5 HLA-A LSP1 GAPDH H4C3 KRT1 MAP1LC3B TXNL4A UBE2E3 DDX5 FOSB LGALS7 KRT19 SLC25A1 CA6 TXN MRPL41 C19orf33 ANP32B ANXA2 HMGN1 ZG16B CLDN3 SH3BGRL3 TNFRSF12A DBI GTF3A GPNMB CD9 FAAP20 B2M AQP5 TRAF4 MTCH1 ATP5F1A S100A2 PYURF HLA-B NOP53 ANXA1 ADI1 LGALS7B ATP5F1D KRT8 ACTN4 HSPA5 HSPB1 ELOB PLP2 LRRC26 CAPG MARCKSL1 HINT2 EIF4A1 YWHAZ HSPA1B FAM174C TUBA1C HLA-C KRT17 AKR7A2 ACTB HYI TUBB4B PTMS SERPINB4 SERP1 TAGLN2 TPD52L1 AFG3L2 DYNLL1 GJB5 RHPN2 CRIP1 CHCHD2 ZNF580 NDRG2 DST SNX3 RAC1 EGR1 NPDC1 PTTG1 UQCR11 CALR SLC25A4 GRINA CST3 SERPINB13 COX7C DEK CYB5R1 ACTR3 EBPL PPDPF EIF4A3 HEBP2 S100A1 NDUFAF8 FN3K RAB5IF PRSS3 NUDT8 PPP1R1B SH3BGRL2 ANXA8L1 SFN COX5A HEBP1 PFN1 ACTG1 LAPTM4A S100A14 AQP3 PPM1G CFL1 EHF MYL9 TP63 STUB1 RCAN2 SPRR1A ISCU PRKAR1A DSG1 PRELID1 FDX1 PEBP1 COX7A1 DNAJB1 ATF3 LYPD3 TMEM160 CEBPD SRSF9 SERPINB5 MZT2B TOMM7 CKB KLK11 S100A16 CLIC1 CNFN CHCHD10 NIPSNAP2 KRT18 DEGS1 TPPP3 PIM3 IFITM3 MRAS VPS4A METTL9 NDUFA1 ACAP2 LAGE3 S100A10 PNPLA2 HSPA1A ITM2B SULT2B1

Column: 41467_2024_46540_MOESM7_ESM.xlsx-SG-gene_2
Genes (284): ATP2A2 MIDN NACA GAS2L1 ITGB1 CD59 ELF3 ARHGAP26 CEBPB IER3 COPRS CD47 NFIB ATP6AP1 LMO7 RAC1 NR4A1 SERPINA3 PCYOX1 TAF10 HEBP2 CLDN3 ATP1A1 PRSS23 TAPBP TM7SF2 HNRNPA1 GLYATL2 CHI3L2 VKORC1 SOCS3 ERRFI1 ADSS2 IRX3 IRF2BP2 EBPL GAS6 NFKBIZ ENAH KRCC1 CD164L2 P4HTM JMJD1C SORL1 CTSC ELAPOR1 DPM3 RETREG2 WWP1 TTC39C IGF2R TPT1 IQGAP2 IER2 GLTP DMAC2L RRBP1 GJB2 LTF SLC25A25 PI3 YBX3 EPCAM C1QBP RDX PRELID1 TNRC6A EGR1 JUN CALM2 MIA RNF115 TBC1D4 SPPL2A ANTKMT NIBAN1 ATF3 APP PDIA3 AKAP9 IL13RA1 SON ZFP36 UBE2S H2AZ2 PRR4 BTG2 PTK7 TSHZ1 ACTN1 KCNK6 RBM17 USP13 ECRG4 DNER TUSC3 ERBB2 MGP ANKLE2 VCF1 APLP2 ARMC10 ASPH PTPRF CIMAP1B RAP2B TRIM47 VSIG10L KTN1 VPS13C EEF2 EIF1 MACO1 ITPR2 SAV1 CXCL3 KLF6 B3GNT2 TMEM223 GALNT7 TMSB4X ITM2B RACK1 FBXO32 MZT2B SLPI EEF1A1 DSC2 REST ZFP36L2 IFNGR2 KRT6A MLEC CDH1 ZBTB7B JUNB CDC42EP1 CLDN4 NUDT8 KRT8 ERLEC1 SLC39A7 LYSMD2 TNS4 CITED4 SMAP1 DEPP1 SLC25A37 FARP1 KLF4 PFN1 ITPKC MAP3K8 GADD45GIP1 ARFGEF3 FAM174C JUND BCL3 DNAJC1 ARRDC3 KRTCAP3 REEP3 SPINT1 HLA-DRB5 KDM5B ENDOD1 REEP5 AUTS2 HIPK2 RHOD IER5L CRISP3 SDC1 SLC1A5 CLTB PRKDC NCOR1 SRRM2 FTL XBP1 TGOLN2 SYNM PDZK1IP1 MELTF ENTREP1 RNF130 LAMP1 VEZT DDX3Y CEBPD PPP1R14B KRT6C C12orf75 KMT2A SOX4 NCOA7 MGST1 LRP10 NPDC1 PTPRK PLA2R1 GLRX2 AREG TJP2 ATP6AP2 TACSTD2 ZNF326 PIM3 MARCKS PIK3R1 CD24 FOSB PPM1G SFRP1 BHLHE40 GTF2I SAA2 PIK3R3 FOXP1 ETV6 GNPTAB WFDC2 NFKBIA LRRFIP1 SIGMAR1 ZG16B ZCCHC2 NAPRT HSD17B2 SLC12A2 PRSS8 ITGA6 SSBP4 ARAP2 CLDN10 NOTCH3 RHOB SAA1 TRPV4 CXCL2 CYP27A1 CIC NENF LCN2 MARVELD3 CLSTN1 ZFP36L1 SDHA SREBF1 RAB5IF DSG2 CHPT1 CUL5 ACAP3 BCL9L IRX2 FERMT1 YWHAH COBL LRRC26 ETS2 DUSP1 CANT1 NFATC2IP GLS VPS36 TNRC6B TMX4 CTSB TMEM160 AQP5 ACBD3 ATP1B1 STUB1 SLC4A7 NFIA FAM120A PRPF8 IRF2 MPZL1 EPC1 SPRR2A KRT7 GOLM2

Column: 41467_2024_46540_MOESM7_ESM.xlsx-SG-gene_3
Genes (124): FBLN2 NDRG2 FILIP1L CALM2 EGR1 COX4I1 COL1A1 CD55 UQCR11 IFITM3 DNAJB9 PDK3 UQCRH SLC38A2 CXCL14 SRP9 PPP1R15A NFKBIA CDKN1A COX7B ATF3 PPDPF ALDH9A1 LDHA PPP1R1B REL ATP5PO CD99 CAST NFKBIZ COL1A2 CCN1 S100A1 CCNI GJA1 COL6A2 HIF1A ATP5MG BTG3 CHCHD10 CD74 UQCRB FIS1 KTN1 SNORC ZFP36 FOS ATP2B1 PIP RACK1 ROPN1B FOSB PHB1 PFDN5 ATP1B3 PDCD4 AKR1C1 ITM2B SBSN SKP1 CHCHD2 BTG2 TYRP1 KLF6 TPT1 NDUFS7 TNFAIP3 S100A8 NCALD KRT15 MUCL1 RNASE1 DUSP1 EEF1A1 F13A1 VIM JUNB ALDOA SAT1 PPIA PMEL SPARC GAPDH DBI RSRP1 MIF TESC CLU PFN1 TPD52L1 CST3 NDUFS5 RASD1 PDIA3 STAC2 ATP5MC2 FOSL1 COXFA4 ATP5F1B ETFB TPI1 NFE2L2 SERF2 COL3A1 HINT1 ATP5MC3 COX5B EMP2 S100A9 S100A7 RHPN2 CIRBP JUN COX6B1 CSRP1 AHNAK DCT CA6 COX7C PEBP1 SLC25A3 COX8A ZFP36L1 IFI27

Column: 41467_2024_46540_MOESM7_ESM.xlsx-KC1-gene
Genes (1092): PARP9 KRT6C IFI6 TYMP FKBP2 PLLP CD9 AHNAK2 UQCRFS1 ENO1 DNAJB1 APOBEC3A BNIP3 RABAC1 ATP5PF TOMM40 H2AC6 P4HA1 TMX2 NDUFA11 CTSD HNRNPA1 UBE2L3 MIF DNAJA1 DEK YWHAB CLDN1 ALDOA EIF1B IMPA2 CFAP97 KLF13 PPDPF PSMD11 S100A7 SH3BGRL3 MT2A ACTB APOE SSBP2 TIGAR NGDN GLTP EXOC3 NDUFB4 RAB24 ATP5MC3 ADM MRPL17 LY6G6C KRAS SFN COPS9 SYNGR2 SPAG9 GGCT GMNN RAP2B PPP1R12A ARPC1A AAMDC ASH1L PLA2G4E SRPRB ACER1 CISD1 PFDN5 STARD10 MYLIP MAP1B EPHA1 SBSN TJP1 FOXO3 FNBP1L ZNF800 S100A16 KRT78 G6PD TACSTD2 LAMA4 EIF4EBP1 SERPINB2 PPP4C GCHFR FCGRT TM7SF2 ROMO1 PHLDA2 CD44 CLK1 KRTCAP2 IER3IP1 ZFP36L2 MAPK13 CYP4F22 CDKN1A HEXIM1 RAB11A MRPL27 MALL SOX15 IL33 SRA1 PSME3 TLE4 BAIAP2 TGFBI POLR3G JAK1 CIAO2B SCEL PFN1 HERPUD1 SLURP1 ELOVL1 LMNA IGFBP5 EEF1A1 HMGB2 SERPINB4 ATP6V0C PIP4P1 VSNL1 UQCR10 PPP1R14C HBP1 RAB10 EFNB2 AQP3 TPR CAP1 ZNRD2 GSTM1 TMCO1 CHI3L2 MCL1 RNF144B HNRNPH1 SESN1 LAD1 RBM25 LYPD3 IRF9 ZNF703 TBX3 KLK10 IVL CRIP1 CLIC3 RACK1 C1R ARHGEF35 S100P CBLC COX7B OAS1 PRRC2B TMEM79 KLF6 SAT1 EPHX2 MEAF6 EMC3 MDH2 ARPC3 CDH3 TCEAL4 FAM110A LYPLA1 LONRF1 TGM1 FBXW5 IRS2 GADD45B GPT2 MBOAT2 FBXO9 CARHSP1 PSME2 HMGB1 MYL12B AHCY CLEC2A GTF2B NUAK1 MED8 TUFT1 STAT3 FDPS A2ML1 ATP6V0E1 ZNF292 DDIT4 EEF1G RAB5IF GAS6 GALK1 RSRP1 TRMT112 VAMP8 MT4 MRPL41 MYC CHCHD10 RASL11A GJB6 PLAC9 CHI3L1 NCOR1 DUOXA1 PRELID1 WEE1 PGK1 DUOX1 ATOX1 SERPINB1 NUCLEOLIN IFRD2 S100A14 USP38 VAMP2 EIF1AX IFFO2 PLSCR1 PPIB TAX1BP1 GOT2 KDM3A EXOSC7 PSMB2 COPE ATP5MJ MRPS7 WSB1 IFITM2 PRPF6 MRPL51 ZFAND5 ARHGDIA HLA-DRA EFNA1 UBE2F LGALS3BP RBM39 IL32 KRT2 TAF4B ATP5PB ATP5IF1 SPRR2A ATF4 MT1E NECTIN1 MRPL20 TOLLIP ZNG1E ARL13B IRF1 EXPH5 VMP1 SGK1 LDHA CTSA CENPC SSR4 ANGPTL4 ATP6V1F MRPS12 TRAPPC3 CUTA NAA10 CAPZB PSMB1 AKAP9 PRSS22 EIF4G1 PSMC4 EIF4A3 CALML5 TOMM5 ASXL1 HNRNPA2B1 LTBP3 BICDL2 CIRBP RHOB SULT2B1 ATXN7L3B FAM25A POLB THRA JOSD2 SEC61G HIBCH VDAC1 ACTR2 TMEM45A GSTP1 COX6C KLF11 TAF7 IL4R UBE2L6 DDX3X PNN EIF4E SDC4 KRT6B SPRR2D SEPTIN9 FBXW7 TMED2 UPF2 KRT10 DDX3Y PSMA4 COX7A2 PLIN3 IFRD1 DSP AP2S1 CCL27 EIF6 SPTSSA ACP5 NDUFB3 MTCH2 RBM8A MAP1LC3B UBE2B C1orf52 CCNL1 PHB1 AIG1 TMEM167A HSPA1B CTSC CD74 HSP90AB1 PCF11 MAP3K8 PNRC1 SCAND1 STOML2 POLR2E ANKRD35 MEF2A FXYD5 BMP2 SLPI SERTAD1 DNAJB4 TOMM22 KRCC1 SRSF11 CSTB OFD1 SEC11C CTSB RAPGEFL1 SLURP2 NACA IL34 PA2G4 BGN NOP53 CAPN1 CXCL14 IFITM1 NRARP ELOVL4 JUN RAB38 SAR1B NDUFC1 GPNMB CALR PSIP1 MZT2A RPN2 ACTR3 LTB4R2 SERTAD3 MID1IP1 RHOA RBMX FXYD3 PSMB3 KLC3 PPIC PSMA2 GID8 SUB1 IGFL1 EEF1B2 PHF3 FSCN1 COMTD1 PKN2 CPM ZNF593 NDUFS8 RSF1 TPPP3 FTH1 PYGL KMT2E LGALS7 ARC TOB1 TNFRSF1A COX5A S100A10 SQSTM1 ANKRD33B SLC38A2 ATP5MG FHL1 ALDH9A1 JOSD1 SLC1A5 KLF5 COA4 ARL6IP1 KTN1 SDHC INTS6 PKP3 DEGS1 ME1 KRT17 TSTD1 ANXA1 TMEM147 NR4A1 MAP4 MSRB1 PABPC1 CAV1 COX6A1 GIPC1 PDCD4 IER2 HIGD1A ANG MPHOSPH6 NDUFB8 APOD TGM3 BAG3 SLC39A2 PLBD1 MPZL2 ZNF830 EGLN3 PSMD13 BRK1 NFKBIA GADD45G TMPRSS4 SLC3A2 EGFR BAK1 TPM3 RRBP1 COX16 PGAM1 SERPINB3 SAP18 PYDC1 ACTN1 NDUFA9 MRPL36 ACAT1 KDM5A ZRANB2 DYNLT3 NDUFC2 ACAP2 CST3 HR PARD3 UBB EPHB6 RHOC MVP HSPA5 PLAT ARPC5L ZBED5 TPBG RHOBTB3 ETHE1 GRN H2AJ APLP2 CYP51A1 RAB14 SF3B5 FKBP5 CERS3 TIMM8B EIF3L ATP5MK LEPROTL1 TRAPPC5 IDH3A ELF2 LRRC59 CLSTN1 FBL ANP32E SLC27A4 NR4A2 DAD1 TRIM16 TM4SF1 VKORC1 ADRB2 MRPL4 ID3 GATA3 BNIP3L RER1 CLEC7A RAB25 SON GADD45GIP1 CDC42EP1 PLA2G4B RB1CC1 TIMP1 TUBA1C S100A7A PSMB5 MLXIP SLC25A36 EREG OSTC ZNG1A BAZ1A H4C3 DENND2C TPI1 RIPK1 FOSB TOMM7 NOLC1 TSPAN3 EHF JUNB SELENOK CLEC2B CITED2 LAMTOR5 CASP14 LTBR PLSCR3 PPP4R1 DAAM1 TMEM45B EIF1AY PER1 MRPS15 TRAPPC6A ETF1 RHCG BBC3 EIF4B DUSP1 CNIH1 LURAP1L PLA2G3 RNF11 TNFRSF19 COMMD6 BSG HNRNPD MYCBP2 N4BP2L2 PHPT1 EIF5A GSTA4 IL36RN MGST1 SPCS1 TALDO1 PTTG1 SPINK5 ADAP2 MXRA5 NME1 ADD3 GHITM DLX5 CSNK2B LMO4 ITM2A TPD52L1 CD82 STX11 MFSD2A GPBP1 COX6B1 GALNT6 DBI EPN2 SOX4 YME1L1 ERF ID2 MT1X MYH9 CNFN LYPLA2 REXO2 H2AC25 ARPC1B MX1 EDIL3 TMEM54 SPAG16 TICAM1 FGFBP1 EMP2 JMJD6 BTG2 NR1D1 CCT3 LUC7L3 RPN1 HBEGF CALML3 MYCL LSM7 PSMA3 DNAJC7 CCDC186 PNRC2 CCDC124 RND3 UBE3A IGFBP3 PTGES CA2 CNIH4 CDHR1 CIART REL CASP3 ANKRD50 BBX BBS2 MIDN COXFA4 HSBP1 LAMTOR4 CREBRF MICOS10 LAMTOR1 DBNL HSF2 FAM162A IVNS1ABP APEH MBNL1 OAT NCCRP1 COXFA4L2 LY6E AKR1B10 OVOL1 EMB SCCPDH S100A2 EEF2K GGH TMEM265 RAN GPATCH4 F2RL1 BNIP2 TMED10 ETS2 ATP5F1B LY6D EGR1 MAPKAPK3 KCNK6 CSTA CRABP2 SDR9C7 CLCA2 MAFF PSMA5 CD55 TSC22D1 CD59 ZBTB16 SNRNP70 UQCR11 LTF KLK7 ID1 GGT6 C12orf57 POLD2 TGIF1 GNA15 SELENOP KLF3 COA3 RAB31 MGST3 LGALS3 GPX3 ALDH3A2 PRRG4 SKIL TOMM6 GFUS UBC OSER1 CKS2 RAB18 ETV3 KRT6A PARK7 CST6 POLR2F FUS EMP1 CDC42SE1 ATP5F1C BRD2 LGALSL SECISBP2 FDFT1 FAM53C MARCKSL1 CXADR MRPS6 TOB2 ANKHD1 SLC39A6 FAM174C ORMDL2 NFKBIZ TENT5A HSD17B10 VPS29 HEBP2 SPRR1A ALDH3A1 DPM2 TTC39C NUFIP2 VCP VPS25 DCN EZR CYB561 ARLN TMSB10 SLC25A39 CACNB4 MRPS25 SQLE LSM10 FTL PMAIP1 F12 WDR47 PRSS53 TUFM HM13 SLC61A1 ATP5ME PHF13 HNRNPH3 TENT5B NMI CD46 IFI16 CCT7 CSRP2 ST13 SYPL1 POLE3 IER3 CDK6 ZNF750 GOLGA4 ANKRD12 C12orf75 SNAI2 CNN3 RBBP6 CSNK1A1 TUBA1A FABP5 RYBP YARS1 TBC1D4 GPI SLC25A5 PIK3R1 EFNA3 PNPLA8 H2AX NDUFS5 KRT5 AR EIF5 DNAJB9 UQCC3 CTSL PGD ARRDC4 PKM TWF1 ALDH3B2 NDUFS6 DUT GAPDH SERPINB6 TTC39A DSG3 CLDND1 NAPRT IRF7 HMOX2 CLTA TNFAIP3 REEP5 MRPS16 HARS1 CHCHD1 TIMM13 NELL2 PERP ATP6V1D S100A9 SHTN1 PKP1 S100A8 COX8A EIF3I HSPA2 BTG3 PIK3C2G SOCS3 NR4A3 NFIX DYNLT1 PSMA6 ID4 SRSF3 NDUFB9 YY1 SH3YL1 PDZK1IP1 RORA PSMB6 TMEM40 PPP1CA TIMCC IFI30 GATB CCDC3 CKAP4 IRF6 R3HDM4 IFITM3 KRT14 FOS TAX1BP3 CIMAP1B HSPA1A UGT1A7 DDX17 DHRS1 TSPO IFI27 SPRR1B SOX7 SDCCAG8 ALOX12B SEC61B PPM1D FKBP1A TMEM208 RHOV ARID4B GGNBP2 SERPINB13 TNFRSF12A GATM LRIF1 SERPINA12 CD24 GJB2 LTAP1 RHOG LTB4R SBNO2 CIB1 CRTAP DDX5 KRTDAP GLRX3 MACROH2A1 EID1 STXBP6 BTG1 CHD1 PSMA7 PELI1 RNASEK SMDT1 NET1 TNFRSF18 TMED9 PJA2 BCAP31 SERF2 MIB2 KLK8 TIPARP HADHA KLK11 CNN2 SEPTIN10 NUTF2 CHP2 SDR16C5 TNFSF10 ATP5PD AUP1 LSP1 TMEM165 AGR3 BAG1 PAFAH1B1 EPPK1 FOXN3 SOD2 IL36G CCND1 ERRFI1 MRPL14 ATP6V0B SYNE2 RAB7A SPSB3 RSL1D1 RTCB NUMA1 PSENEN NHP2 RHOD BARD1 MDFI PYCARD JUP KRT16 EML4 PLK2 STMP1 TXN RNF149 PGM2 WASF2 ZFP36L1 EBNA1BP2 RXRA AURKAIP1 PTK6 TUBB6 CD47 NXT1 ARHGEF26 PDAP1 FAU MRPS21 ATF3 KLF4 BLOC1S2 TUT4 MT1G TCF4 DSC2 UQCRQ ARL5B AK1 ELOB NOP10 ENDOU H1-0 UBE2N ATP6V1G1 ANKRD37 MRPL52 ATP6V0D1 EIF1 C11orf98 MRPL12 POLR2I C1orf21 CHD2 EPHX3 RDH12 G3BP2 GNAI1 UTRN SPRR2E NR3C1 GPR15LG CFL1 CALM2 TUBA1B SLC50A1 C1QBP SMIM5 PPIA TKT COBL TCEA3 ZC3H12A DIPK2A MPST MAP7D1 PPP1R10 H2AZ1 ARPC4 REST NAPA JTB DEFB1 BAZ2B PI3 GPX2 MRPS34 GAMT PLAGL1 NXF1 HNRNPAB CMTM6 P4HB YWHAQ CIAPIN1 IMP3 NAB1 TUBG1 VPS36 GOLGB1 RNF39 SMAD5 UCHL3 UQCRH TSPYL2 CSRNP1 NDUFB2 POLR2L KRT1 RASD1 HES1 PDIA6 DRAP1 NDUFS7 PRSS3 SBDS LAMTOR2 ABHD5 GTF3C6 MRTO4 PLP2 CYSRT1 ATP5MF EIF4EBP3 NPEPPS KDELR2 SOD1 GSTM2 S100A11 CLTB PCBP2 TXNDC17 NDUFA13 PRR13

Column: 41467_2024_46540_MOESM7_ESM.xlsx-KC1-gene_1
Genes (664): CREG1 RHOB SERF2 SSU72 PTOV1 ZNF750 RNF144B PRMT1 GADD45GIP1 MACROH2A1 COX6A1 RAN CFL1 FOSL1 CDC42 S100A7A NR4A1 FAAP20 CIAO2B CKAP4 CFD TTC39C SERPINB3 ARF5 MAGOH PDIA3 SRSF9 PPL DNAJC1 SPCS1 PYCARD BTG2 CLTB NUCKS1 NME1 UBB SLC39A6 MCUB CLEC2B SEPTIN5 BANF1 S100A16 PGAM1 TOMM40 ANGPTL4 TACSTD2 MZT2B CALML5 IFI6 ATP5MC3 GRINA ZNF580 GRHL3 PDLIM2 CDIPT TMSB4X SPRR2A C15orf61 PON2 EZR CD24 ARMC10 LYPD3 EPPK1 IMPA2 PTMS H1-4 RNASEK SH3BGRL3 DHCR24 UBE2E3 CKB NOP10 HNRNPAB UBE2F S100A7 SRP14 HERPUD1 SOD1 CALML3 KTN1 PHPT1 CLDN4 CNIH1 GRB2 IGFBP7 PI3 CEBPB ENO1 HEBP1 PTGES3 KLF4 FTH1 SUMO2 KLK10 BCL11A EVPL UBE2D1 HSPE1 NENF B2M SURF1 KLC3 SMARCB1 FXYD3 HSPD1 CRIP1 TIPARP EGR3 ENY2 NDUFS5 NUPR1 PWP1 HLA-DRA POLR2F FAM174C PPIA SDC1 ATF4 DSP RDH12 DUSP2 SPINK5 H3-3A ZNF511 ZFP36 FDX1 CALR CIMAP1B CST6 PPP1CC EGR1 LRRFIP1 LRRFIP2 H4C3 RCN2 DEFB1 KLK11 JPT1 PLK3 H2AZ2 ZPR1 LSM5 LGALS7B HMGB1 RNF7 CHURC1 PEDS1 POLR2K CERS4 SLC25A25 SIGMAR1 TM7SF2 P4HB TBCA ARL5A MT2A STX11 GFUS ATP5F1D CD59 PGD NELL2 EEF1D DEK FAM50A DAD1 SRSF3 CALM2 CRTAP GLTP GATB TUBB2A GAS2L1 BLMH SSBP1 B3GNT2 HMGN1 VAT1 SUDS3 UQCRFS1 ATP5MC2 TMEM123 DUOXA1 RRAGA RASD1 RBM8A RORA DGAT2 VAV3 COX4I1 MUCL1 AKT1S1 TGM1 WDR83OS CYC1 EIF4E RAP2B CD55 HMGN2 IER3 ZFP36L1 HSPA1B BBLN ANXA4 EPS8L2 RER1 RBP1 H3-3B PTGES2 MTDH CAST ATP1B3 PPIF TYMP ATP6V1G1 ATP6AP1 HEXIM1 SRD5A3 FBXW7 PSMA3 METTL26 SPTBN2 RBX1 ADM CISD1 SH3GLB1 EPHX3 KLF6 DSC1 ADAM15 PSME2 PIM3 ATP5F1C STUB1 REEP3 COMTD1 S100A2 KLK7 UBE2G1 TUSC2 TMEM160 CTSD CD74 MBP LDHA SCEL MTCH1 PPP1R14C RNF11 EIF4A3 UBR4 RAB5IF PMAIP1 IDH2 PNPLA2 LAMA4 CAPG AFF4 ME1 RGCC CTSC SMAP1 FNTA KRTDAP SPRR2E VSNL1 TMEM165 TMED3 PKP3 SPRR1B MCUR1 CD9 ARPC4 BTG1 NFKBIZ ADIPOR1 CIB1 AFG3L2 IFNGR2 LGALS3 RAC1 EMP1 HEBP2 COX8A CAPZA1 HIGD2A MT1G GPX3 KCNK6 TRIM7 IFITM3 ITM2B SPCS2 SPAG9 OAZ1 SYNGR2 MAP3K8 GCSH C12orf75 HMGCS1 GJA1 HMGA1 HOOK3 AREG MAP1LC3B HSPB1 XBP1 S100A10 RBM17 USP14 DNAJB1 GET4 NDUFA11 CEBPA TAGLN2 KRAS KLF3 ERBB2 PSMB3 RAB4A PLBD1 PPP2CA ERRFI1 S100A11 PERP SRSF4 ALDH2 CA2 PSMA2 ELAVL1 MYL6 GRSF1 TIMM13 PPP1R3C AGPAT2 NAPRT JAK1 EIF3F NFIB SYPL1 HSP90AA1 CXADR CUL4A SNRPD1 LTF BTG3 PRELID1 BAG1 MAP7D1 FGFBP1 POSTN SERPINB2 ANXA8L1 CDH1 COL17A1 IFITM1 NECTIN2 SPINT1 PPM1G HBEGF SRRM2 SACK1B YWHAH ENDOU ATP5PF FABP5 VAMP8 ABCA12 MRPS6 ISCU PLP2 SNU13 COX7A2L TSPAN3 GGH ARPC5 DYNLL1 EIF4A2 NUDT8 TAX1BP3 MYL12B ERH A2ML1 ANAPC11 ZFAND5 PPP1R14B HIGD1A YBX3 REEP4 LGALSL MARCKS TLCD3A ATP1A1 TXNL4A TXNDC17 UBE2E2 PIM1 ETS2 PYURF CAPZA2 CNFN IVL CRELD2 DPP7 EFNA3 DESI2 TRAPPC5 MGST3 SLURP1 ACAP2 CHCHD10 AK3 MPST DAZAP2 EIF3E THBD ESRP2 ZFP36L2 ITSN2 WFDC5 SNRPD3 VPS4A TJP1 EBPL PDZK1IP1 ITPRIP PMP22 CLDN1 CXCL14 NCCRP1 ODC1 LIMA1 GJB2 CPNE3 TNFAIP3 SLURP2 UBE2D2 DDX5 ACADVL MRPS26 IRF6 TMEM50A KDELR2 PRSS3 EEA1 UBE2J2 ESD CTNNBIP1 NAXE MICOS10 LRP10 KRT1 LAMP1 PDLIM4 NPC2 ANP32B MAP1LC3A FKBP4 C1QBP PFDN5 ITPKC SERPINB13 DST DEGS2 AHNAK POLDIP2 STAT1 LY6D SLC25A1 HAGH SACK1C HSPA1A CLIC3 POMP R3HDM4 SELENOS GNPTG ID1 GOLGB1 MYL12A PSMA4 YBX1 EIF4G1 CIRBP KDM5B HINT1 LITAF C12orf57 TFG LTBP3 RNF126 RHOA SPRR2D APP THEM5 SAP18 LGALS7 LAGE3 H2AC25 RAB18 MZT2A MRPS21 CUTA JUNB VKORC1 EI24 HSP90AB1 HSPH1 KRT10 PPP1R15A CAV2 EPHB6 PRXL2A TRAP1 SLBP JTB ULK3 ATP6V0C CCDC85B PITHD1 EPN1 SMAGP MAP2K3 ARPC5L EPHA2 EMD ELOVL4 EIF2AK1 NEDD8 SLPI EIF5A SPG21 PHLDA2 HIBCH RNF187 ADAP2 PGLS NBL1 SQLE CDKN2B SEC61G PDCD2 RELB CEBPD TMBIM1 MCL1 KRT17 SNX3 KRT5 AHNAK2 SERPINB4 FAM25A PA2G4 S100A8 CSRNP1 MAF MT1E KLK8 ID3 SBSN IFITM2 RHCG NDUFAF8 SAT1 GNB2 SEC61B PPDPF SLC25A39 UBA52 TTC39A VCP SELENOW SNX21 ZDHHC3 MBOAT2 HSF1 MARCKSL1 TINCR HMG20B METTL9 RNF149 MYCBP2 NFKBIA CAV1 CD47 KCTD1 MYDGF SQSTM1 LURAP1L GUK1 RHOC KLHDC2 TOLLIP KRT14 AKR7A2 MAL2 ZNG1A NFE2L2 JUP NT5C ARL4A SUB1 ENDOD1 HSBP1L1 TXN RANBP1 MRPL41 GJB6 MMP24OS SKP1 LSM7 YWHAZ PFN1 COA3 EPN2 KRT16 TMEM54 LMNA NCBP2AS2 GOLGA4 CST3 LTBR LAPTM4A HSPA6 TXNIP PHLDA1 MRPS34 EREG ANKLE2 CSTA TNFSF10 ANXA8 SOCS3 OVOL1 COX5A ACAA1 APCDD1 GM2A VIM ARC CHD1 GTF3A SF3B2 CENPP S100A9 TAF10 FOSB TRMT112 RHOV DYNC1H1 SERP1 RHOD NCOR1 SRSF7 ATP6V0E1 SDCCAG8 ATF3 MORF4L1 VPS28 PRSS53 PRDX1 NDFIP1 CYB5R1

Column: 41467_2024_46540_MOESM7_ESM.xlsx-KC1-gene_2
Genes (258): TMEM165 ITPRIP RNPEP ATP1A1 KRT6C ATF3 COX5A TENT5B ITM2B PLAUR CERS4 YBX1 HSPA1A TMEM54 NAPRT EPHA2 TRIM7 ANP32B C12orf75 SERPINB5 HNRNPA1 MT1E IFI27 KRT16 CSRNP1 METTL9 NFKBIZ PFN1 GRINA ARL5A IMPA2 STUB1 C15orf61 SERPINB2 TYMP FAM174C LTB4R KDELR2 HMGA1 H2AC25 MT2A PLK3 SLC25A1 HSBP1L1 IGFBP3 NDUFAF8 DEGS2 SDC1 SFRP1 LTBP3 PLAT HSPA8 TXNL4A BTG3 SYNGR2 PDCD2 HLA-DRB1 CASP14 ATP5F1D JUNB FTH1 FAAP20 PGLS NT5C ID3 SORD CRIP1 SQSTM1 TMEM160 HMGN1 HSP90AB1 MAL2 TXNIP RANBP1 ID1 YBX3 HSPA1B FOSB NFKBIA MT1X HSP90B1 JAK1 S100A7 GADD45GIP1 PHLDA2 DUOX1 HMGB1 RNF187 ODC1 JUND SOCS3 ADAM15 PIM3 CIRBP KCNK6 EGR1 NUCLEOLIN MCUR1 HSPH1 CD55 S100A9 AGPAT2 RHOD KRTDAP CEBPB PIM1 TSPO KLK7 EPHX3 MZT2A RAB5IF ITPKC ZFP36L2 MTCH1 DUSP2 THBD PYCARD HSPB1 AKR7A2 GUK1 HBEGF GJB6 NUDT8 SERINC2 NBL1 LGALS7 DNAJB1 EPPK1 NRARP SNX3 DSC2 CCDC85B KRT2 CD47 ARGLU1 ATP1B3 AREG CALM1 PITHD1 ARPC5L RHOB LAMP1 EPN1 RALGDS SPRR2A KRT17 MPST GLTP TAP1 LMNA SSU72 MT1G EBPL CST3 GGH SLPI MZT2B HEBP2 PTMS TACSTD2 RAP2B CTNNBIP1 HNRNPDL ZNG1A MACROH2A1 TNFAIP3 CLTB ATP6V0C FOSL1 NR4A1 PI3 HLA-C CHCHD10 AQP3 DUSP1 SPRR1B TRAPPC5 TTC39C TRIR ANXA1 ZFAND5 NACA SERP1 RNF11 KLF4 PRSS53 SPTSSA MAP1LC3B KLF3 ETS2 IFFO2 RHOV UQCRFS1 UBB CD74 HSPD1 IFI6 SF3B2 SLBP HLA-DRA GJB2 HNRNPA2B1 VIM PKP3 PERP COMTD1 DRAP1 MRPL41 ARMC10 ARF5 KTN1 XBP1 SLC25A25 PCBP1 TINCR YWHAH SRSF9 CEBPA EIF4A3 UBE2F KRT5 RAC1 CYC1 CEBPD GNB2 MUCL1 EI24 PTOV1 BHLHE40 APOE IFNGR2 CIMAP1B CLDN4 MMP28 BAG1 CKB NENF OVOL1 RAB4A TAF10 CLIC3 MMP24OS IDH2 IER3 MAP7D1 APOBEC3A H2AZ2 NCCRP1 GJA1 CDC42EP1 CALML3 PRELID1 TUBB2A MRPS34 KLF6 RBM17 C1QBP KRT6A

Column: 41467_2024_46540_MOESM7_ESM.xlsx-KC1-gene_3
Genes (330): CSTB CFD H2AZ1 LITAF MYC PHPT1 PRELID1 C12orf57 CAPG TACSTD2 HMGB1 SCEL GM2A CASP14 KRT2 LAMA4 LTF KRT14 EIF4G1 BCL11B PPP1R15A EREG KRT6A C1QBP IDH2 ALDH2 APP CD9 ID2 CAST KLK8 HIGD1A BTG1 KRT6C H3-3B CKAP4 TRAP1 DYNLL1 KDM5B IMPDH2 NDUFAF8 DUOX1 CISD1 SPTBN2 NELL2 NCCRP1 PPL EGLN3 KRT5 ATP5PD DDX5 PSAP FABP5 FOSL1 PITHD1 GRHL3 IFITM3 TUBB2A B2M KLK5 BLMH ITM2B CLIP1 HMGN1 CTSC EPHB6 PSMB8 POU3F1 EZR SBSN ANGPTL4 PSME1 GOLGA4 ANXA4 SPINK5 HMGCS1 SDC1 ATP5MC3 GJA1 CD55 VKORC1 NUCKS1 MBOAT2 SAT1 HES1 PRXL2A ARL5A CCDC47 COX5A PALMD MAF SLC39A6 IVL ALDH3A1 S100A10 KRT16 S100A9 ENDOU ACADVL BTG2 H4C3 PGLS ME1 SOCS3 CD47 FAM25A CLCA4 IDE EIF4A3 EIF4A2 TNFAIP3 CD24 WDR83OS IFI27 SELENOW SMAGP LGALS7 POMP GJB2 VAMP8 TAX1BP3 DYNC1H1 GOLGB1 TRAPPC5 EPHX3 ABCA12 EMP1 SEPTIN5 BANF1 GATB HINT1 UQCRFS1 KLK7 COL17A1 PSME2 KRT10 SRP14 SOD1 TXN PLP2 OAZ1 PPM1G SAP18 MSMO1 PTGS1 EIF5A RAB5IF NDUFS5 EVPL H3-3A ANKRD35 CAV1 UBB CRYAB ATP6V0E1 SELENOP MYCBP2 KLK10 DDT YBX1 SLC25A39 RNASEK DST HMGA1 SERPINB3 CALM2 HSP90AA1 ATP5F1D TXNDC17 PON2 NFE2L2 MYL12A GNB2 EXOC3 TGIF1 FGFBP1 NDUFA11 SERPINB13 PFN1 NUDT8 PKP3 AQP3 PPIA CALR EEF2 EEF1D MRPS6 VSNL1 S100A7 ANAPC11 ARL4A DSC1 DUOXA1 RNF149 COX8A CREG1 MRPL41 MGST1 MPST PGD SERPINB4 BBOX1 PGM2 SERF2 EEA1 METTL9 RHOC DSP PRSS3 KDELR2 HSPA8 MYH9 TMEM123 AHNAK ATP5MC2 TNFSF10 BCL11A S100A11 C12orf75 SEC61B CNIH1 DUSP1 BTG3 GADD45GIP1 LAMTOR4 MYL6 LGALS7B ANO1 RBP1 CLEC2B KRT78 PSMB9 CSTA NEDD8 HNRNPU PPP1R3C SFRP1 CLCA2 KRT1 P4HB A2ML1 S100A8 CLTC NPC2 CITED2 HBEGF GJB6 IFITM2 RBX1 SPRR2E CA2 CD81 GFUS ACTN4 TMSB4X S100A7A MZT2B PDIA3 RHCG AHNAK2 PLBD1 FGFR3 LGALS3 ANXA8 COL1A1 NFIB ITGA6 H1-4 KRTDAP FXYD3 ADAM15 KRT17 GSTP1 PMP22 IFITM1 FKBP4 LRRFIP2 VIM RBM17 CYC1 NFKBIA PYURF CST3 SUB1 TGM1 NFKBIZ MUCL1 HLA-C UBR4 FBXW7 LY6D MGST3 CFL1 ELOVL4 HSPE1 EDF1 MARCKS SRD5A3 SLURP1 MMP28 SLC25A25 HIGD2A KLK11 PI3 ID3 SLURP2 HSPA5 CALML3 PRSS53 CD59 ANP32B POSTN APCDD1 SUMO2 ATF3 CTSD MYL12B HSPA4 VCP LAMP1 PDZK1IP1 ERH KLF3 ACAP2 CYP4B1 GTF3A FTH1 PNRC1 LURAP1L ARF5

Column: 41467_2024_46540_MOESM7_ESM.xlsx-KC2-gene
Genes (236): SELENOP ALDH3A1 COX7B PABPC1 HERPUD1 PLP2 JUP SPRR2A CD9 SCEL CD34 CSTA NOP16 FTL CLU PPIB HSPA1B MARCKSL1 ATP1B3 A2M ACTA2 SERPINB3 MYC EIF6 PDZK1IP1 NOP10 PYCARD VIM SPINT2 PI3 SERTAD1 PSMB3 GSTP1 PECAM1 ANKRD37 DYNLL1 KRTDAP TUBA1A HIGD1A TRIM29 LYPD3 CRTAP DBI IVL LMCD1 HBB SPARCL1 TUBA1C UBE2N CLCA2 GJB6 SLC25A5 EIF4A1 CD44 FOS SERPINB4 LDHA TNFRSF12A TMEM79 DSC2 PPIA PA2G4 PPP1R10 HSPA1A MTCH2 CA2 PFDN5 GADD45B VAT1 GFUS ACTB EGFL7 PLVAP TMEM45A TPT1 GUK1 CRABP2 NFKBIA FHL1 ADGRL4 S100A11 AQP1 S100A10 SPRR1B LMNA PGAM1 GPR15LG VWF KLK10 FXYD3 GJA1 GEM CD24 CIRBP TUBB6 IL6 KLF4 MAFF KRT6A SEC61B TSPAN7 HSP90AA1 PKM S100A9 NRN1 ZFAND5 NMU CALML5 CFL1 JUN S100A7 SRSF2 KRT17 UBE2L3 IL32 CNFN AKR1C1 CLDN5 LAD1 ADRB2 COXFA4 SRSF3 FGFBP1 AQP3 EEF1A1 AAMDC ERRFI1 ECSCR ICAM1 ZFP36 CAPG S100A16 NR4A1 MAP1LC3B MICOS10 ACKR1 TYMP CTSC SBSN TUBA4A EIF1 SDC1 GJB2 NOP53 ITM2A S100A2 TIMM13 ZFP36L1 NME1 MMRN1 IFI27 MT1X NDUFS5 KRT6B SPRR2E CALR KRT6C TXNDC17 KRT16 TAGLN TIMP3 COX8A TUBB4B DNAJA1 MPZL2 KRT14 S100A7A SNRPG RACK1 ATF3 SERPINB1 IFI6 CCT5 COXFA4L2 TIPARP ATP5MC3 NACA PRSS3 ENO1 LGALS7B HSPA2 KLK7 S100A8 ACTR3 UQCR10 IGFBP7 PDCD4 ID3 SNX3 AKR1B10 SPRR1A SPINK5 AP2S1 BTG2 KRT15 SH3BGRL3 TXN LY6D CSTB NPDC1 FABP5 CDKN1A GSN S100A14 VKORC1 COX6A1 CKS2 MRPL52 RAMP2 DSG1 SFN CCL14 DSG3 PSMA5 ATP5F1B SLC39A6 S100A13 KRT5 CXCL14 IER2 GNA15 FTH1 F12 SERPINB13 LGALS3 PYGL PSME2 SULT2B1 MIF PGK1 SERPINB2 PLLP CALML3 DSC3 RAN PHLDA2
